Paper: PMC10622700
Gene lists read by software from the paper's tables and supplementary files (Rummagene). Names were converted to human gene symbols, whatever the organism studied; row order is not kept.

Column: mmc4.xlsx-Sheet1-genename
Caption: signaling pathways showed different expression between CKD patients and healthy subjects (Figure 8 and **Table S4**)  Table S4. The known genes and our detected genes involved in CKD, related to Figure 8
Genes (160): GFAP, CDC25B, ITGA10, DUSP6, IL1A, PSPN, BMP5, RET, CHRM2, GNG11, RELB, IFNA16, ITGB6, EDARADD, GNG13, IFNA10, GDF6, BMP2, SFRP1, HRAS, AXIN1, LAMC1, TLR7, IL11RA, GNB4, GNG4, NOTCH1, WNT2, IL33, JAK3, CTSG, LAT, TGFBR2, PTPN11, GNB2, RAC1, SMAD5, TRAF2, FADD, FZD6, PRL, IL26, LAMB3, NRTN, IL13, IL3, CDC37, BAD, CPA3, EPOR, PLCG1, NFKB2, CISH, LAMC2, IFNA6, TGFB2, STAT5A, CREB1, IL9, GNB3, MYC, RGMB, TSC2, IFNAR1, PDPK1, NOTCH4, TYK2, CD19, TGFB1, IL2, IL27RA, CACNG7, IL23R, PLCG2, EIF4B, REN, INHBA, OSMR, FGF19, MAS1, SP1, MAPKAPK3, IFNK, EREG, GNG7, MAPKAPK2, SIAH1, G6PC1, CYBB, INHBC, TCL1A, RAP1A, CTNNB1, IFNB1, KITLG, STAT5B, PGF, IFNA8, RHOA, RBL1, IL12A, RELN, PPP5C, IL11, RAC2, BTK, CNTF, MMP7, CCL13, IL31, SOCS4, GNG2, CASP8, IFNAR2, PAK1, JAG2, PIK3CG, VEGFB, TGFB3, ITGB5, IL24, IL4, IRAK1, FLNA, CDK2, HGF, CCND1, EPO, IBSP, VCAM1, IL20, CACNA2D3, SGK2, IFNG, CREB3, CER1, GRB2, IL23A, WNT16, STAT1, ANGPT1, EGF, PIAS2, ANGPT2, FGF23, NLN, LRRC32, NUMBL, CSNK2B, CXCL12, STMN1, ID4, ID3, PKN1, INS, NOS3, CACNA2D1, IFNE, SMAD6, SFRP5
